Paper: PMC8906634
Gene lists read by software from the paper's tables and supplementary files (Rummagene). Names were converted to human gene symbols, whatever the organism studied; row order is not kept.

Column: pone.0264376.s001.docx-2-Name; pone.0264376.s001.docx-3-Name; pone.0264376.s001.docx-4-Name; pone.0264376.s001.docx-5-Name
Caption: A directed acyclic graph is provided in the Supplementary data (Supplementary Figure 1 in **S1 Data**)  (DOCX)  Click here for additional data file
Genes (72): CTSL TEK ANGPT1 PDCD1LG2 IL16 DCN PRELP REN IDUA HAO1 TNFRSF13B SORT1 MMP7 PTX3 ACE2 NPPB CA5A AGRP PRSS8 ITGB1BP2 PAPPA MMP12 CD4 GLO1 TF CTRC STK4 ADM MERTK IL27 DECR1 IL6 PARP1 SRC SERPINA12 CXCL1 THPO IKBKG ADAMTS13 KITLG TNFRSF10A FABP2 BOC TNFRSF11A IL17D SOD2 THBS2 LEP PRSS27 AMBP TNFRSF10B CCL17 SPON2 TGM2 SELPLG IL1RN VSIG2 HMOX1 CCL3 IL4R VEGFD XCL1 CEACAM8 CD84 IL18 CD40LG HAVCR1 LPL MARCO IL36R PGF SLAMF7
